Source: Rummagene, which extracts columns of genes from supplementary tables. Genes are given as human symbols even where the study used another organism, and not in the table's order.

Genes (14): E2F3, FGFR4, IGF1, IGF1R, IGF2, IGF2R, IGFBP2, IGFBP3, IGFBP4, IGFBP5, IGFBP6, MAPK12, PCNA, TNFSF10
Column: 1471-213X-1-15.nxml--Protein
Caption: To investigate transcriptional responses to NF-κB inhibition, we analyzed control and SN50-treated E**1**  Transcripts With Significant Changes In Expression After Inhibition Of NF-κB Nuclear Translocation*PCNAE2F3CyclinA2CyclinB1CyclinB2CyclinD1CyclinD2CyclinE1p53FasFasLFAFTRAILIGF1IGF2IGF1RIGF2RIGFBP2IGFBP3IGFBP4IGFBP5IGFBP6FGFR.1FGFR4RasB-RafERK6

Paper: PMC59889
